Paper: PMC11022998
Gene lists read by software from the paper's tables and supplementary files (Rummagene). Names were converted to human gene symbols, whatever the organism studied; row order is not kept.

Column: Table_1.xlsx-Supplementary_table_1-Unnamed_1
Genes (307): ABTB2, ACSF3, ACSL6, ADAM15, ADAMTS13, ADAMTSL4, ADAT1, ADGRA1, AK5, AMIGO3, ANAPC4, ANKS1A, AP4M1, APEH, APH1A, ARHGAP27, ARHGEF2, ARL17A, ARL17B, ASH1L, ASTN2, ATG4D, ATP11A, ATP5PO, AZGP1, BAG5, BANK1, BBX, BCL11A, BLTP3A, BOLL, BSN, C1orf54, CA10, CA14, CACFD1, CAMKV, CAT, CCR1, CCR2, CCR3, CCR5, CCR9, CCRL2, CDC37, CDCP1, CDH15, CDHR4, CDKN2C, CEP120, CEP170, CEP97, CIART, CKB, CLK2, CNPY4, COA8, COPS6, COQ10B, CRHR1, CRIPTO, CSF2, CXCR6, DAP3, DCAKD, DCC, DCST1, DCST2, DDX20, DEF6, DMRTA2, DNAJB4, DNAJC1, DPM3, DPP9, DYNC1I1, ECM1, EFNA1, EFNA3, EFNA4, EFNA4-EFNA3, EIF5AL1, ELF5, ENTREP3, FAF1, FAM117A, FAM120A, FAM120AOS, FBRSL1, FDPS, FDX2, FGF21, FLAD1, FOXP2, FOXP4, FUBP1, FUT1, FUT2, FYCO1, GBA1, GBGT1, GIPC2, GMPPB, GNAT1, GON4L, HCN3, HIP1, HSD17B14, HSPD1, HSPE1, HSPE1-MOB4, ICAM1, ICAM3, ICAM4, ICAM5, IFNA10, IFNA13, IFNA14, IFNA16, IFNA17, IFNA21, IFNA6, IFNA7, IFNAR1, IFNAR2, IFNAR2-IL10RB, IL10RB, IL3, ILRUN, IMPG2, INKA1, INKA2, INTS12, IP6K1, IP6K3, ITPR3, ITSN1, IZUMO1, JAK1, KANSL1, KAT7, KCNC3, KCND3, KCNN3, KEAP1, KLC1, KNDC1, KRI1, KRTCAP2, LAMTOR4, LARS2, LEMD2, LENEP, LIMD1, LMNA, LRRC2, LRRC37A, LRRC37A2, LTF, LZTFL1, MAMSTR, MAP2K2, MAPT, MARS2, MBLAC1, MCF2L, MCM7, MED22, MEX3A, MIGA1, MLLT10, MLN, MOB4, MON1A, MST1, MST1R, MSTO1, MTX1, MUC1, MUC4, MX1, MYDGF, MYL3, NAPSA, NCK1, NEXN, NFKBIZ, NMT1, NPNT, NR1H2, NSF, NTN5, NUCB1, NUTM2B, NUTM2E, NXPE3, OAS1, OAS2, OAS3, OBP2B, OLFM4, PBXIP1, PCCB, PCNP, PDE4A, PHF2, PIAS4, PKLR, PLCD3, PLCL1, PLEKHA4, PLEKHM1, PLSCR1, PLSCR2, POLD1, PPP1R13B, PPP1R15A, PRC1, PRPF3, PTH1R, PYGO2, RAB25, RALGDS, RASIP1, RAVER1, RBM5, RBM6, RCCD1, REXO4, RFTN2, RNF123, RPL24, RPL7A, RPRD2, RTP3, RUSC1, S1PR5, SACM1L, SCAMP3, SDCCAG8, SDK1, SEMA3F, SEMA4A, SENP7, SF3B1, SFTPA1, SFTPA2, SKIDA1, SLC22A31, SLC24A3, SLC25A13, SLC2A6, SLC35B1, SLC35G2, SLC39A8, SLC50A1, SLC6A20, SNRPC, SNX19, SORCS3, SOX11, SOX6, SP4, SPIB, SPPL2C, SSR2, STAG1, STAG3, STH, STKLD1, SURF1, SURF2, SURF4, SURF6, SYT11, TAC4, TAF6, TARS2, THBS3, TIPE1, TMEM158, TMPRSS2, TRAIP, TRAPPC14, TRIM46, TRMT10C, TRMT61A, TULP2, TYK2, UBA7, UNC45A, UQCC2, UTRN, VPS33B, WNT3, XCR1, XRCC3, YY1AP1, ZBTB11, ZBTB7A, ZCCHC4, ZFYVE21, ZGLP1, ZKSCAN1, ZNF3, ZNF76, ZNF778

Column: Table_1.xlsx-Supplementary_table_1-Unnamed_2
Genes (307): ABTB2, ACSF3, ACSL6, ADAM15, ADAMTS13, ADAMTSL4, ADAT1, ADGRA1, AK5, AMIGO3, ANAPC4, ANKS1A, AP4M1, APEH, APH1A, ARHGAP27, ARHGEF2, ARL17A, ARL17B, ASH1L, ASTN2, ATG4D, ATP11A, ATP5PO, AZGP1, BAG5, BANK1, BBX, BCL11A, BLTP3A, BOLL, BSN, C1orf54, CA10, CA14, CACFD1, CAMKV, CAT, CCR1, CCR2, CCR3, CCR5, CCR9, CCRL2, CDC37, CDCP1, CDH15, CDHR4, CDKN2C, CEP120, CEP170, CEP97, CIART, CKB, CLK2, CNPY4, COA8, COPS6, COQ10B, CRHR1, CRIPTO, CSF2, CXCR6, DAP3, DCAKD, DCC, DCST1, DCST2, DDX20, DEF6, DMRTA2, DNAJB4, DNAJC1, DPM3, DPP9, DYNC1I1, ECM1, EFNA1, EFNA3, EFNA4, EIF5AL1, ELF5, ENTREP3, FAF1, FAM117A, FAM120A, FAM120AOS, FBRSL1, FDPS, FDX2, FGF21, FLAD1, FOXP2, FOXP4, FUBP1, FUT1, FUT2, FYCO1, GBA1, GBGT1, GIPC2, GMPPB, GNAT1, GON4L, HCN3, HIP1, HSD17B14, HSPD1, HSPE1, HSPE1-MOB4, ICAM1, ICAM3, ICAM4, ICAM5, IFNA10, IFNA13, IFNA14, IFNA16, IFNA17, IFNA21, IFNA6, IFNA7, IFNAR1, IFNAR2, IL10RB, IL3, ILRUN, IMPG2, INKA1, INKA2, INTS12, IP6K1, IP6K3, ITPR3, ITSN1, IZUMO1, JAK1, KANSL1, KAT7, KCNC3, KCND3, KCNN3, KEAP1, KLC1, KNDC1, KRI1, KRTCAP2, LAMTOR4, LARS2, LEMD2, LENEP, LIMD1, LMNA, LRRC2, LRRC37A, LRRC37A2, LTF, LZTFL1, MAMSTR, MAP2K2, MAPT, MARS2, MBLAC1, MCF2L, MCM7, MED22, MEX3A, MIGA1, MLLT10, MLN, MOB4, MON1A, MRPS21, MST1, MST1R, MSTO1, MTX1, MUC1, MUC4, MUC8, MX1, MYDGF, MYL3, NAPSA, NCK1, NEXN, NFKBIZ, NMT1, NPNT, NR1H2, NSF, NTN5, NUCB1, NUTM2B, NUTM2E, NXPE3, OAS1, OAS2, OAS3, OBP2B, OLFM4, PBXIP1, PCCB, PCNP, PDE4A, PHF2, PIAS4, PKLR, PLCD3, PLCL1, PLEKHA4, PLEKHM1, PLSCR1, PLSCR2, POLD1, PPP1R13B, PPP1R15A, PRC1, PRPF3, PTH1R, PYGO2, RAB25, RALGDS, RASIP1, RAVER1, RBM5, RBM6, RCCD1, REXO4, RFTN2, RNF123, RPL24, RPL7A, RPRD2, RTP3, RUSC1, S1PR5, SACM1L, SCAMP3, SDCCAG8, SDK1, SEMA3F, SEMA4A, SENP7, SF3B1, SFTPA1, SFTPA2, SKIDA1, SLC22A31, SLC24A3, SLC25A13, SLC2A6, SLC35B1, SLC35G2, SLC39A8, SLC50A1, SLC6A20, SNRPC, SNX19, SORCS3, SOX11, SOX6, SP4, SPIB, SPPL2C, SSR2, STAG1, STAG3, STH, STKLD1, SURF1, SURF2, SURF4, SURF6, SYT11, TAC4, TAF6, TARS2, THBS3, TIPE1, TMEM158, TMPRSS2, TRAIP, TRAPPC14, TRIM46, TRMT10C, TRMT61A, TULP2, TYK2, UBA7, UNC45A, UQCC2, UTRN, VPS33B, WNT3, XCR1, XRCC3, YY1AP1, ZBTB11, ZBTB7A, ZCCHC4, ZFYVE21, ZGLP1, ZKSCAN1, ZNF3, ZNF76, ZNF778

Column: Table_1.xlsx-Supplementary_table_2-Supplementary_Table_2_The_candidate_pleiotropic_genes_identified_between_MAGMA_and_ones_annotated_by_CPASSOC
Genes (306): ABTB2, ACSF3, ACSL6, ADAM15, ADAMTS13, ADAMTSL4, ADAT1, ADGRA1, AK5, AMIGO3, ANAPC4, ANKS1A, AP4M1, APEH, APH1A, ARHGAP27, ARHGEF2, ARL17A, ARL17B, ASH1L, ASTN2, ATG4D, ATP11A, ATP5PO, AZGP1, BAG5, BANK1, BBX, BCL11A, BLTP3A, BOLL, BSN, C1orf54, CA10, CA14, CACFD1, CAMKV, CAT, CCR1, CCR2, CCR3, CCR5, CCR9, CCRL2, CDC37, CDCP1, CDH15, CDHR4, CDKN2C, CEP120, CEP170, CEP97, CIART, CKB, CLK2, CNPY4, COA8, COPS6, COQ10B, CRHR1, CRIPTO, CSF2, CXCR6, DAP3, DCAKD, DCC, DCST1, DCST2, DDX20, DEF6, DMRTA2, DNAJB4, DNAJC1, DPM3, DPP9, DYNC1I1, ECM1, EFNA1, EFNA3, EFNA4, EFNA4-EFNA3, EIF5AL1, ELF5, ENTREP3, FAF1, FAM117A, FAM120A, FAM120AOS, FBRSL1, FDPS, FDX2, FGF21, FLAD1, FOXP2, FOXP4, FUBP1, FUT1, FUT2, FYCO1, GBA1, GBGT1, GIPC2, GMPPB, GNAT1, GON4L, HCN3, HIP1, HSD17B14, HSPD1, HSPE1, HSPE1-MOB4, ICAM1, ICAM3, ICAM4, ICAM5, IFNA10, IFNA13, IFNA14, IFNA16, IFNA17, IFNA21, IFNA6, IFNA7, IFNAR1, IFNAR2, IFNAR2-IL10RB, IL10RB, IL3, ILRUN, IMPG2, INKA1, INKA2, INTS12, IP6K1, IP6K3, ITPR3, ITSN1, IZUMO1, JAK1, KANSL1, KAT7, KCNC3, KCND3, KCNN3, KEAP1, KLC1, KNDC1, KRI1, KRTCAP2, LAMTOR4, LARS2, LEMD2, LENEP, LIMD1, LMNA, LRRC2, LRRC37A, LTF, LZTFL1, MAMSTR, MAP2K2, MAPT, MARS2, MBLAC1, MCF2L, MCM7, MED22, MEX3A, MIGA1, MLLT10, MLN, MOB4, MON1A, MST1, MST1R, MSTO1, MTX1, MUC1, MUC4, MX1, MYDGF, MYL3, NAPSA, NCK1, NEXN, NFKBIZ, NMT1, NPNT, NR1H2, NSF, NTN5, NUCB1, NUTM2B, NUTM2E, NXPE3, OAS1, OAS2, OAS3, OBP2B, OLFM4, PBXIP1, PCCB, PCNP, PDE4A, PHF2, PIAS4, PKLR, PLCD3, PLCL1, PLEKHA4, PLEKHM1, PLSCR1, PLSCR2, POLD1, PPP1R13B, PPP1R15A, PRC1, PRPF3, PTH1R, PYGO2, RAB25, RALGDS, RASIP1, RAVER1, RBM5, RBM6, RCCD1, REXO4, RFTN2, RNF123, RPL24, RPL7A, RPRD2, RTP3, RUSC1, S1PR5, SACM1L, SCAMP3, SDCCAG8, SDK1, SEMA3F, SEMA4A, SENP7, SF3B1, SFTPA1, SFTPA2, SKIDA1, SLC22A31, SLC24A3, SLC25A13, SLC2A6, SLC35B1, SLC35G2, SLC39A8, SLC50A1, SLC6A20, SNRPC, SNX19, SORCS3, SOX11, SOX6, SP4, SPIB, SPPL2C, SSR2, STAG1, STAG3, STH, STKLD1, SURF1, SURF2, SURF4, SURF6, SYT11, TAC4, TAF6, TARS2, THBS3, TIPE1, TMEM158, TMPRSS2, TRAIP, TRAPPC14, TRIM46, TRMT10C, TRMT61A, TULP2, TYK2, UBA7, UNC45A, UQCC2, UTRN, VPS33B, WNT3, XCR1, XRCC3, YY1AP1, ZBTB11, ZBTB7A, ZCCHC4, ZFYVE21, ZGLP1, ZKSCAN1, ZNF3, ZNF76, ZNF778

Column: Table_1.xlsx-Supplementary_table_2-Unnamed_1
Genes (306): ABTB2, ACSF3, ACSL6, ADAM15, ADAMTS13, ADAMTSL4, ADAT1, ADGRA1, AK5, AMIGO3, ANAPC4, ANKS1A, AP4M1, APEH, APH1A, ARHGAP27, ARHGEF2, ARL17A, ARL17B, ASH1L, ASTN2, ATG4D, ATP11A, ATP5PO, AZGP1, BAG5, BANK1, BBX, BCL11A, BLTP3A, BOLL, BSN, C1orf54, CA10, CA14, CACFD1, CAMKV, CAT, CCR1, CCR2, CCR3, CCR5, CCR9, CCRL2, CDC37, CDCP1, CDH15, CDHR4, CDKN2C, CEP120, CEP170, CEP97, CIART, CKB, CLK2, CNPY4, COA8, COPS6, COQ10B, CRHR1, CRIPTO, CSF2, CXCR6, DAP3, DCAKD, DCC, DCST1, DCST2, DDX20, DEF6, DMRTA2, DNAJB4, DNAJC1, DPM3, DPP9, DYNC1I1, ECM1, EFNA1, EFNA3, EFNA4, EIF5AL1, ELF5, ENTREP3, FAF1, FAM117A, FAM120A, FAM120AOS, FBRSL1, FDPS, FDX2, FGF21, FLAD1, FOXP2, FOXP4, FUBP1, FUT1, FUT2, FYCO1, GBA1, GBGT1, GIPC2, GMPPB, GNAT1, GON4L, HCN3, HIP1, HSD17B14, HSPD1, HSPE1, HSPE1-MOB4, ICAM1, ICAM3, ICAM4, ICAM5, IFNA10, IFNA13, IFNA14, IFNA16, IFNA17, IFNA21, IFNA6, IFNA7, IFNAR1, IFNAR2, IL10RB, IL3, ILRUN, IMPG2, INKA1, INKA2, INTS12, IP6K1, IP6K3, ITPR3, ITSN1, IZUMO1, JAK1, KANSL1, KAT7, KCNC3, KCND3, KCNN3, KEAP1, KLC1, KNDC1, KRI1, KRTCAP2, LAMTOR4, LARS2, LEMD2, LENEP, LIMD1, LMNA, LRRC2, LRRC37A, LTF, LZTFL1, MAMSTR, MAP2K2, MAPT, MARS2, MBLAC1, MCF2L, MCM7, MED22, MEX3A, MIGA1, MLLT10, MLN, MOB4, MON1A, MRPS21, MST1, MST1R, MSTO1, MTX1, MUC1, MUC4, MUC8, MX1, MYDGF, MYL3, NAPSA, NCK1, NEXN, NFKBIZ, NMT1, NPNT, NR1H2, NSF, NTN5, NUCB1, NUTM2B, NUTM2E, NXPE3, OAS1, OAS2, OAS3, OBP2B, OLFM4, PBXIP1, PCCB, PCNP, PDE4A, PHF2, PIAS4, PKLR, PLCD3, PLCL1, PLEKHA4, PLEKHM1, PLSCR1, PLSCR2, POLD1, PPP1R13B, PPP1R15A, PRC1, PRPF3, PTH1R, PYGO2, RAB25, RALGDS, RASIP1, RAVER1, RBM5, RBM6, RCCD1, REXO4, RFTN2, RNF123, RPL24, RPL7A, RPRD2, RTP3, RUSC1, S1PR5, SACM1L, SCAMP3, SDCCAG8, SDK1, SEMA3F, SEMA4A, SENP7, SF3B1, SFTPA1, SFTPA2, SKIDA1, SLC22A31, SLC24A3, SLC25A13, SLC2A6, SLC35B1, SLC35G2, SLC39A8, SLC50A1, SLC6A20, SNRPC, SNX19, SORCS3, SOX11, SOX6, SP4, SPIB, SPPL2C, SSR2, STAG1, STAG3, STH, STKLD1, SURF1, SURF2, SURF4, SURF6, SYT11, TAC4, TAF6, TARS2, THBS3, TIPE1, TMEM158, TMPRSS2, TRAIP, TRAPPC14, TRIM46, TRMT10C, TRMT61A, TULP2, TYK2, UBA7, UNC45A, UQCC2, UTRN, VPS33B, WNT3, XCR1, XRCC3, YY1AP1, ZBTB11, ZBTB7A, ZCCHC4, ZFYVE21, ZGLP1, ZKSCAN1, ZNF3, ZNF76, ZNF778

Column: Table_1.xlsx-Supplementary_table_3-Supplementary_Table_3_The_significant_candidate_pleiotropic_genes_identified_between_MAGMA_and_ones_annotated_by_CPASSOC
Genes (216): ACSF3, ACSL6, ADAM15, ADAMTS13, AK5, AMIGO3, ANAPC4, APEH, ARHGAP27, ARL17B, ASTN2, ATP5PO, BAG5, BBX, BCL11A, BLTP3A, BOLL, BSN, CACFD1, CAMKV, CAT, CCR1, CCR2, CCR3, CCR5, CCR9, CCRL2, CDCP1, CDH15, CDHR4, CEP170, CEP97, CIART, CNPY4, COA8, COQ10B, CRHR1, CSF2, CXCR6, DAP3, DCAKD, DCC, DCST1, DCST2, DMRTA2, DPM3, DPP9, ECM1, EFNA1, EFNA3, EFNA4, EFNA4-EFNA3, EIF5AL1, ELF5, FAF1, FAM117A, FAM120A, FAM120AOS, FBRSL1, FDX2, FGF21, FOXP2, FUT1, FUT2, FYCO1, GBGT1, GMPPB, GNAT1, GON4L, HSD17B14, HSPD1, HSPE1, HSPE1-MOB4, ICAM1, ICAM3, ICAM4, ICAM5, IFNAR2, IFNAR2-IL10RB, IL10RB, IL3, ILRUN, IMPG2, INKA1, INKA2, INTS12, IP6K1, IP6K3, ITPR3, ITSN1, IZUMO1, JAK1, KANSL1, KAT7, KLC1, KRTCAP2, LAMTOR4, LEMD2, LIMD1, LMNA, LRRC2, LRRC37A, LTF, LZTFL1, MAMSTR, MAPT, MARS2, MBLAC1, MED22, MEX3A, MLLT10, MLN, MOB4, MON1A, MST1, MST1R, MSTO1, MTX1, MUC1, MUC4, NAPSA, NFKBIZ, NMT1, NR1H2, NSF, NTN5, NUCB1, NUTM2E, NXPE3, OAS1, OAS2, OAS3, OBP2B, OLFM4, PCCB, PCNP, PDE4A, PHF2, PLCD3, PLCL1, PLEKHA4, PLEKHM1, PPP1R13B, PPP1R15A, PRC1, PRPF3, PYGO2, RALGDS, RASIP1, RAVER1, RBM5, RBM6, REXO4, RFTN2, RNF123, RPL24, RPL7A, RPRD2, RTP3, RUSC1, S1PR5, SACM1L, SDCCAG8, SDK1, SEMA3F, SEMA4A, SENP7, SF3B1, SFTPA1, SFTPA2, SLC22A31, SLC24A3, SLC25A13, SLC2A6, SLC35B1, SLC50A1, SLC6A20, SNRPC, SNX19, SOX11, SOX6, SP4, SPPL2C, STAG1, STH, STKLD1, SURF1, SURF2, SURF4, SURF6, SYT11, TAC4, TAF6, TARS2, THBS3, TIPE1, TMPRSS2, TRAIP, TRIM46, TRMT10C, TULP2, TYK2, UBA7, UQCC2, UTRN, VPS33B, WNT3, XCR1, XRCC3, ZBTB11, ZBTB7A, ZCCHC4, ZFYVE21, ZGLP1, ZKSCAN1, ZNF3

Column: Table_1.xlsx-Supplementary_table_3-Unnamed_1
Genes (216): ACSF3, ACSL6, ADAM15, ADAMTS13, AK5, AMIGO3, ANAPC4, APEH, ARHGAP27, ARL17B, ASTN2, ATP5PO, BAG5, BBX, BCL11A, BLTP3A, BOLL, BSN, CACFD1, CAMKV, CAT, CCR1, CCR2, CCR3, CCR5, CCR9, CCRL2, CDCP1, CDH15, CDHR4, CEP170, CEP97, CIART, CNPY4, COA8, COQ10B, CRHR1, CSF2, CXCR6, DAP3, DCAKD, DCC, DCST1, DCST2, DMRTA2, DPM3, DPP9, ECM1, EFNA1, EFNA3, EFNA4, EIF5AL1, ELF5, FAF1, FAM117A, FAM120A, FAM120AOS, FBRSL1, FDX2, FGF21, FOXP2, FUT1, FUT2, FYCO1, GBGT1, GMPPB, GNAT1, GON4L, HSD17B14, HSPD1, HSPE1, HSPE1-MOB4, ICAM1, ICAM3, ICAM4, ICAM5, IFNAR2, IL10RB, IL3, ILRUN, IMPG2, INKA1, INKA2, INTS12, IP6K1, IP6K3, ITPR3, ITSN1, IZUMO1, JAK1, KANSL1, KAT7, KLC1, KRTCAP2, LAMTOR4, LEMD2, LIMD1, LMNA, LRRC2, LRRC37A, LTF, LZTFL1, MAMSTR, MAPT, MARS2, MBLAC1, MED22, MEX3A, MLLT10, MLN, MOB4, MON1A, MRPS21, MST1, MST1R, MSTO1, MTX1, MUC1, MUC4, MUC8, NAPSA, NFKBIZ, NMT1, NR1H2, NSF, NTN5, NUCB1, NUTM2E, NXPE3, OAS1, OAS2, OAS3, OBP2B, OLFM4, PCCB, PCNP, PDE4A, PHF2, PLCD3, PLCL1, PLEKHA4, PLEKHM1, PPP1R13B, PPP1R15A, PRC1, PRPF3, PYGO2, RALGDS, RASIP1, RAVER1, RBM5, RBM6, REXO4, RFTN2, RNF123, RPL24, RPL7A, RPRD2, RTP3, RUSC1, S1PR5, SACM1L, SDCCAG8, SDK1, SEMA3F, SEMA4A, SENP7, SF3B1, SFTPA1, SFTPA2, SLC22A31, SLC24A3, SLC25A13, SLC2A6, SLC35B1, SLC50A1, SLC6A20, SNRPC, SNX19, SOX11, SOX6, SP4, SPPL2C, STAG1, STH, STKLD1, SURF1, SURF2, SURF4, SURF6, SYT11, TAC4, TAF6, TARS2, THBS3, TIPE1, TMPRSS2, TRAIP, TRIM46, TRMT10C, TULP2, TYK2, UBA7, UQCC2, UTRN, VPS33B, WNT3, XCR1, XRCC3, ZBTB11, ZBTB7A, ZCCHC4, ZFYVE21, ZGLP1, ZKSCAN1, ZNF3

Column: Table_1.xlsx-Supplementary_table_5-Unnamed_2
Genes (15): ACSF3, ANAPC4, BAG5, FAM120AOS, ITSN1, KLC1, LIMD1, MARS2, MST1R, RBM6, SF3B1, SFTPA2, VPS33B, XRCC3, ZCCHC4
